Paper: PMC9705982
Source: Rummagene, which extracts columns of genes from supplementary tables. Genes are given as human symbols even where the study used another organism, and not in the table's order.

Column: Data_Sheet_1.pdf-1-C5
Caption: Ltd., Santa Rosa, CA, USA, and the specific sample temperature profile is shown in **Supplementary Figure 1**  Click here for additional data file
Genes (8): ACKR2, C6, C7, CENPX, DIO2, DIO3, MAB21L3, UBA7
